Paper: PMC5677537
Source: Rummagene, which extracts columns of genes from supplementary tables. Genes are given as human symbols even where the study used another organism, and not in the table's order.

Column: v1.xml-Table_1-Targets
Genes (8): CCL20, IL10, IL17A, IL1B, IL22, IL6, LCN2, SPP1
